Gene lists read by software from the paper's tables and supplementary files (Rummagene). Names were converted to human gene symbols, whatever the organism studied; row order is not kept.

Genes (17): MESP1, NKX2-5, GATA4, TBXT, SOX2, PAX6, FOXA2, MIXL1, TNNI3, EVX1, GATA6, MYH7, SOX1, NANOG, GAPDH, POU5F1, MYH6
Column: 13287_2019_1271_MOESM1_ESM.docx-0-Gene
Caption: was isolated using Trizol Reagent (Sigma, USA), and cDNA was produced using a PrimeScript™ **1**  Figure S1. Generation of reporter-engineered human embryonic stem cells (ESC-Rep). (A) Schematic diagram of CRISPR/Cas9-mediated homologous recombination in AAVS1 locus of PPP1R12C gene. (B) Procedure of ESC-Rep generation. Figure S2. Stage-specific gene expression during cardiomyocyte differentiation. Real-time PCR analysis for markers of pluripotency (POU5F1 and NANOG), mesoderm (T and MIXL1), cardiac mesoderm (MESP1 and EVX1), cardiac progenitors (NKX2.5 and GATA4), and cardiomyocytes (MYH6, MYH7, and TNNI3) during the cardiac differentiation. Figure S3. Characteristics of ESC-Rep-CMs. (A) Flow cytometry assay for troponin T (TNNT2)-positive cardiomyocytes after purification. (B) Patch clamp for electrophysiological characteristics of ESC-Rep-CMs. Figure S4. Postoperative cardiac evaluation in mice. (A) Electrocardiogram analysis of mice in the Sham, PI, and IR groups after surgery. (B–D) Heart function analysis of mice in the Sham, PI, and IR groups at day 7 post surgery. All data are presented as the mean ± SEM; one-way ANOVA; *p < 0.05, **p < 0.01. Table S1. Primers used in this study. Table S2. Antibodies used in this study. Table S3. Cardiac parameters acquired from echocardiography at Day 28. (DOCX 12013 kb)

Paper: PMC6567449
